Paper: PMC8661034 (part 2 of 4)
Source: Rummagene, which extracts columns of genes from supplementary tables. Genes are given as human symbols even where the study used another organism, and not in the table's order.

Column: Table1.XLSX-Sheet1-Unnamed_19
Caption: Click here for additional data file
Genes (504): AAMP, AARS1, ABCE1, ACP1, ADRM1, AGK, AIMP2, AK2, ALAD, ALG10, ALG12, ALKBH1, ALX1, AMD1, ANAPC2, ANAPC4, ANAPC5, ANKRD11, ANP32A, APRT, APTX, ARID1B, ARMC10, ARMC6, ASB6, ASCC1, ASPH, ASPM, ATAD3B, ATM, ATR, ATXN10, B3GALNT2, BBS7, BCCIP, BCL10, BECN1, BEND3, BLMH, BTF3, C1QBP, CAND1, CARS1, CCDC137, CCDC40, CCND1, CCNF, CCT3, CCT7, CCT8, CDK1, CDK10, CENATAC, CEP128, CEP89, CFAP43, CFL2, CLEC16A, CLNS1A, CNOT1, CNOT11, COA5, COMMD6, COMMD9, COPS2, COPS8, COX11, COX16, CRCP, CRYZL1, CTC1, CWC27, CYP20A1, DAP3, DARS1, DCPH1, DCTN5, DDX1, DDX49, DDX51, DDX54, DDX56, DENND2B, DFFA, DHCR7, DHDDS, DICER1, DMRTA2, DNAI4, DNAJC21, DNAJC8, DPH5, DPH7, DPM1, DPM2, DRC4, DRG2, DYNC2I1, DYNC2I2, DYNC2LI1, E2F7, EBNA1BP2, ECD, EIF2A, EIF2AK4, EIF2B1, EIF2B2, EIF2B3, EIF2B5, EIF2D, EIF2S2, EIF2S3, EIF3D, EIF3I, EIF3M, EIF5, ELK3, ELP4, EMG1, ERCC4, ESF1, EVX1, EXOC2, EXOC7, EXOSC2, EXOSC9, FAAP24, FAF1, FAM171A2, FAM199X, FAM204A, FANCD2, FARSA, FBXW7, FERD3L, FGF3, FJX1, FKBP3, FXN, GATA4, GATD1, GBX2, GEMIN4, GET4, GFM2, GINS4, GMFB, GNL2, GOLGA1, GPATCH1, GPS1, GSX2, GTF2IRD1, GUF1, HAPLN3, HARS1, HBS1L, HDDC2, HDHD2, HEATR1, HELZ, HGF, HIRA, HNRNPA3, HP1BP3, HSP90B1, HYOU1, IARS1, ID3, IFT46, IFT74, IGHMBP2, IMMT, IMPA1, INO80C, INTS10, INTS4, INTS7, INTS8, IPO11, IPO4, IPO7, KDM5C, KLHDC2, KNL1, KNTC1, KRR1, LIAS, LIG3, LLPH, LRRN1, LSM4, LSM7, LTN1, LYAR, LYPLA2, MACROH2A2, MAK16, MALSU1, MAP2K6, MAPDA, MAPKAP1, MARS2, MCM4, MCM5, MED23, MEOX1, MEST, METAP1, METTL18, METTL24, MIX23, MKRN2, MLLT3, MNX1, MOCS3, MORN2, MRPL10, MRPL15, MRPL20, MRPL21, MRPL23, MRPL24, MRPL27, MRPL3, MRPL34, MRPL35, MRPL39, MRPL45, MRPL47, MRPL51, MRPL53, MRPL55, MRPL57, MRPL9, MRPS11, MRPS15, MRPS17, MRPS18A, MRPS18C, MRPS21, MRPS30, MRPS31, MRPS35, MRRF, MRTO4, MSGN1, MSH2, MTIF2, MTO1, MTOR, MTPAP, MTPN, MTX2, MYBBP1A, MYCN, MYNN, NAA20, NAA35, NACA, NAP1L1, NARS1, NAT10, NCOA5, NDUFAF4, NDUFAF5, NDUFAF6, NIF3L1, NIN, NIP7, NKX6-1, NLE1, NOAZFP, NOC2L, NOC4L, NOL8, NOM1, NOP14, NOP2, NPEPPS, NPLOC4, NPR3, NSA2, NUBP1, NUBP2, NUBPL, NUDCD1, NUDCD2, NUDT1, NUF2, NUP133, NUP205, NUP85, NVL, NXN, OGFOD1, OLA1, OLIG2, ORC2, ORC3, ORC4, ORC5, PAICS, PARK7, PARS2, PCF11, PCNP, PDCD2, PDCL3, PDIA4, PDIA6, PDSS1, PDSS2, PDZD11, PEX1, PFAS, PFDN2, PFDN4, PIN4, PITX2, PKIG, PLEKHH1, PMPCA, PMS2, POLR1A, POLR1E, POLR3H, POMP, POT1, PPAT, PPID, PPP2R3C, PRIM1, PRKDC, PRKX, PSMA1, PSMA3, PSMA4, PSMA5, PSMA8, PSMB2, PSMB3, PSMB4, PSMB7, PSMC4, PSMC5, PSMD1, PSMD13, PSMD14, PSMD3, PSMD5, PSMD6, PSMD7, PSMD9, PSME3IP1, PSMG2, PTCD1, PTCD3, PUM3, PUS10, PWP1, QSER1, RABEPK, RAD50, RAD51, RAI14, RASL11A, RBM28, RBM34, RBM48, RECQL, RECQL5, RFC2, RFC3, RFX4, RFX6, RIOK1, RNF10, RPA2, RPF2, RPL14, RPL21, RPL22, RPL22L1, RPL23A, RPL32, RPL6, RPL7L1, RPN2, RPP40, RPS13, RPS15A, RPS19BP1, RPS6, RRAGA, RRP15, RRP7A, RSL1D1, RSL24D1, RTCB, SCUBE1, SDCCAG8, SDHAF3, SEC13, SHISA2, SKA2, SLC30A5, SLC35A1, SLC38A10, SMC6, SMG1, SMS, SNX12, SPDL1, SPG11, SRRD, SRRM2, SSU72, STIP1, STRA6, STX18, SUCLG2, SUGP1, SURF6, TACC3, TAF5L, TAF6L, TAMM41, TBC1D13, TBCD, TBCE, TBL3, TBX20, TCP1, TDP1, TEN1, TFAM, TFAP4, THUMPD3, TIMCC, TIMM22, TMEM177, TMEM267, TMTC3, TOX2, TPRKB, TRAF6, TRAPPC8, TRIM59, TRIP12, TRMT10C, TRNT1, TSEN15, TSEN2, TTC1, TTF2, TUBGCP4, TXNDC9, TYMS, UBAP2L, UBE2F, UBR3, UBR4, UCHL5, UFL1, UFM1, UGGT1, UMPS, UPF3B, URI1, USP2, USP5, UTP15, VPS25, VPS29, VPS8, WARS2, WDPCP, WDR11, WDR3, WDR43, WDR53, WDR74, WDR91, WNT1, WTIP, XPNPEP1, XRCC5, XRCC6, YARS1, YBX1, YEATS2, YTHDF1, ZBTB26, ZBTB49, ZFP64, ZFYVE28, ZIC5, ZNF410, ZNF511, ZRANB2, ZW10, ZWILCH, ZZZ3

Column: Table1.XLSX-Sheet1-Unnamed_21
Caption: Click here for additional data file
Genes (333): AAMP, AARS1, ABCE1, ACTR3, ADRM1, AIMP2, AK2, ALAD, ALG12, ALKBH1, ANAPC4, ANAPC5, APTX, ARMC6, ASCC1, ASPH, ATAD3A, ATM, ATR, B3GALNT2, BAZ2B, BBS7, BECN1, BLMH, CAND1, CANX, CAPZA2, CARS1, CCDC40, CCND2, CCT2, CCT3, CCT7, CCT8, CDC37, CDK1, CDK10, CLNS1A, CNOT11, COMMD9, COPS8, COX11, CWC27, CYP20A1, DAP3, DARS1, DBX1, DCPH1, DCTN5, DDX1, DDX51, DDX56, DHCR7, DHDDS, DMRTA2, DNAI4, DNAJC21, DNPEP, DPH5, DPH7, DPM1, DRC4, DRG2, DYNC2I2, DYNC2LI1, EBNA1BP2, ECD, EIF2B1, EIF2B2, EIF2B3, EIF2B5, EIF2D, EIF2S2, EIF3A, EIF3D, EIF3L, EIF3M, EIF5, ELOVL5, ELP4, EMG1, ENDOG, ERCC4, ESF1, ESS2, EXOC2, EXOC7, EXOSC2, EXOSC9, FABP7, FANCD2, FARSA, FEN1, FJX1, FNDC3A, FOXF1, FXN, FZR1, GATAD2B, GATD1, GET4, GFM2, GMFG, GNL3L, GPR161, GRB2, GUF1, HARS1, HBS1L, HDDC2, HDHD2, HEATR1, HELZ, HMBS, HOXA1, HSP90AA1, HSPA5, HYOU1, IFT46, IFT74, IGHMBP2, INO80C, INTS10, INTS4, INTS7, INTS8, IPO11, IPO4, IPO7, KLHDC2, KPNA6, KRR1, LARS1, LIAS, LSM4, LSM7, MALSU1, MANF, MAPDA, MAPKAP1, MARS2, MCM5, MED17, MED23, MEST, MNX1, MORN2, MRPL15, MRPL20, MRPL21, MRPL24, MRPL27, MRPL34, MRPL45, MRPL47, MRPS35, MRRF, MRTO4, MSH2, MSX1, MTG2, MTIF2, MTO1, MTOR, MTX2, MVD, NAA20, NAA35, NACA, NANS, NAT10, NCLN, NDUFAB1, NDUFAF6, NF1, NIF3L1, NIP7, NKX6-3, NOAZFP, NOC2L, NOC4L, NPLOC4, NSA2, NUBP2, NUBPL, NUDCD1, NUDCD2, NUDT1, NUP133, NUP85, NVL, NXNL2, ORC2, ORC3, ORC4, ORC5, PA2G4, PALS1, PARK7, PARS2, PARVB, PDCD2, PDCL3, PDIA3, PDIA4, PDIA6, PDSS1, PDSS2, PFAS, PFDN2, PMPCA, PNPT1, POLR1A, POLR3H, PPAT, PPID, PPP2R3C, PRIM1, PSMA1, PSMA3, PSMA4, PSMA5, PSMA6, PSMA7, PSMB2, PSMB3, PSMB4, PSMB7, PSMC5, PSMD1, PSMD11, PSMD13, PSMD14, PSMD2, PSMD3, PSMD5, PSMD6, PSMD7, PSMD9, PSMG2, PTCD3, PTCH1, PUM3, RAB28, RABEPK, RABL6, RAD50, RAD51, RBL1, RBM34, RECQL5, RFC2, RFC3, RIOK1, RNF220, RPA2, RPF2, RPL14, RPL21, RPL22L1, RPL23A, RPL6, RPLP2, RPN2, RPP40, RPS15A, RRAGA, RRP15, RRP7A, RSL24D1, RTCB, RTRAF, SEC13, SEC22B, SH3RF3, SLC25A3, SLC30A5, SLC35A1, SMG1, SQLE, SRRD, SSR3, SSU72, STIP1, SUCLG2, TAF5L, TAF6L, TBC1D13, TBCE, TBL3, TBXT, TCP1, TDP1, TEAD4, TFAP4, TIMM22, TLN1, TRAPPC8, TRIP12, TRMT10C, TRNT1, TTF2, TUBGCP4, TXN, TXNDC9, TYMS, UBE2V2, UCHL5, UFL1, UGGT1, UMPS, UPF3B, USP5, UTP15, VPS25, VPS29, VPS8, WARS1, WARS2, WDPCP, WDR3, WDR43, WDR53, WDR74, WDR91, WT1, XPNPEP1, XRCC5, XRCC6, ZNF511, ZRANB2, ZW10, ZZZ3

Column: Table3.XLSX-Sheet1-Annotation_in_vertebrates
Caption: Click here for additional data file
Genes (1492): AAAS, AAGAB, AAK1, AAMP, AAR2, AASDH, AATF, ABCB7, ABCF2, ABCF3, ABHD10, ABHD11, ACAD9, ACADSB, ACP1, ACP6, ACTR1A, ACTR5, ACTR6, ADAT1, ADCK1, ADGRV1, ADPGK, ADSL, AEBP2, AFDN, AFG1L, AGBL5, AGL, AGPAT5, AHCTF1, AHI1, AIMP2, AIP, AK1, AKAP1, AKAP10, AKAP17A, AKTIP, ALAD, ALAS1, ALDH18A1, ALDH9A1, ALG11, ALG5, ALG8, ALK, ALOX5, AMDHD1, AMFR, ANAPC1, ANAPC10, ANAPC7, ANGEL2, ANKLE2, ANKMY1, ANKMY2, ANKRD10, ANKRD13C, ANKRD54, ANKRD6, ANKRD60, ANKS6, ANO10, APPBP2, APRT, ARB2A, ARCN1, AREL1, ARFGAP1, ARHGAP11A, ARHGAP19, ARHGAP20, ARHGEF11, ARHGEF39, ARL5B, ARL6, ARMC2, ARMC3, ARMC6, ARV1, AS3MT, ASCC2, ASH2L, ASPM, ASPSCR1, ASTE1, ATG12, ATG14, ATG9A, ATM, ATP13A1, ATP23, ATPAF2, ATR, ATXN3, AURKA, B3GALT1, B3GLCT, BAG1, BAG2, BARD1, BAZ1A, BAZ1B, BAZ2B, BBS2, BBS5, BBS7, BCAS2, BCS1L, BFAR, BIVM, BLM, BLZF1, BMS1, BOP1, BPNT1, BPNT2, BPTF, BRAP, BRF1, BRIX1, BRWD3, BTBD9, BUB1B, BUB3, BUD13, BUD31, BYSL, C1D, C2CD3, C2CD5, CACNA1S, CACTIN, CALML4, CAMK4, CANT1, CAPRIN1, CASD1, CASP2, CASP6, CASZ1, CATIP, CBS, CBX1, CCAR1, CCDC112, CCDC125, CCDC13, CCDC148, CCDC157, CCDC170, CCDC171, CCDC174, CCDC18, CCDC39, CCDC40, CCDC47, CCDC57, CCDC63, CCDC77, CCDC83, CCDC91, CCDC97, CCNB2, CCNB3, CCNF, CCNG2, CCT2, CDA, CDC20, CDC6, CDC7, CDK1, CDK10, CDK5RAP2, CDK6, CDK9, CDKL2, CDT1, CENPI, CENPN, CENPO, CEP120, CEP128, CEP131, CEP162, CEP192, CEP43, CEP76, CEP78, CEP83, CEP89, CEP95, CEP97, CERS1, CETN3, CFAP100, CFAP144, CFAP161, CFAP206, CFAP221, CFAP251, CFAP45, CFAP52, CFAP70, CFAP99, CHAF1B, CHCHD4, CHEK1, CHEK2, CHMP7, CHORDC1, CHST14, CHTF18, CLCN7, CLNS1A, CLP1, CLPTM1L, CLXN, CMSS1, CMTR2, CNOT1, CNOT10, CNOT2, CNOT4, COA7, COASY, COG1, COG2, COG8, COQ5, COQ8A, COX10, COX18, CPSF2, CPSF3, CPT1A, CRB1, CRNKL1, CROT, CRYL1, CRYZ, CSDE1, CSK, CSNK1A1, CSTF2, CTNNA1, CTR9, CUEDC2, CWC15, CWF19L1, CWF19L2, CYCS, CYFIP2, CYP2U1, DAG1, DAW1, DBR1, DCAF12, DCAF17, DCAF7, DCAKD, DCLRE1C, DCP1A, DCP2, DCPS, DCTD, DCTN2, DCUN1D2, DDB2, DDX10, DDX20, DDX21, DDX24, DDX31, DDX3X, DDX43, DDX46, DDX47, DDX5, DDX52, DDX54, DDX55, DEPDC5, DERA, DESI1, DGCR2, DGCR8, DHDDS, DHODH, DHPS, DHX29, DHX30, DHX33, DHX37, DIMT1, DIS3, DISP3, DIXDC1, DLST, DMAP1, DNA2, DNAAF10, DNAAF19, DNAAF5, DNAH7, DNAI1, DNAI4, DNAI7, DNAJA2, DNAJA3, DNAJB12, DNAJC1, DNAJC10, DNAJC2, DNAJC25, DNAJC27, DNAJC3, DNAJC7, DNAJC8, DNAJC9, DNMT1, DNTTIP1, DOLPP1, DONSON, DPCD, DPH2, DPH5, DPP9, DPY19L1, DRC12, DRC2, DRC7, DRG2, DROSHA, DSTYK, DTL, DTYMK, DUS3L, DUT, DZANK1, E2F3, EAPP, EBNA1BP2, ECH1, ECPAS, ECSIT, ECT2, EDC3, EDC4, EDEM1, EEA1, EEF1E1, EEIG1, EEPD1, EFCAB5, EFCAB7, EFHC1, EFHC2, EFL1, EFTUD2, EGLN1, EHMT1, EI24, EIF2A, EIF2AK1, EIF2B3, EIF2B4, EIF3B, EIF3G, EIF3H, EIF3I, EIF3K, EIF3L, EIF3M, EIF4E2, EIF4G2, ELAC2, ELP3, ELP4, EMC2, EMC8, ENGASE, ENKD1, ENO4, ENTPD5, ENTR1, EP400, EPB41L4A, EPN2, ERAL1, ERCC6L, ERCC8, ERH, ERICH3, ERLEC1, ERP44, ESCO2, ESF1, EXD3, EXO1, EXOC5, EXOSC1, EXOSC10, EXOSC2, EXOSC3, EXT2, EXTL3, F8A2, FAABTP, FAF1, FAM114A2, FAM161A, FAM184A, FAM185A, FAM20B, FAM91A1, FANCA, FANCI, FANCM, FASTKD1, FASTKD4, FASTKD5, FBXL7, FBXO2, FBXO28, FBXO38, FBXO41, FBXO9, FBXW10B, FBXW2, FDPS, FDX1, FGFR1OP2, FH, FHAD1, FICD, FKBP6, FLAD1, FLII, FMN2, FNTB, FOCAD, FOXRED2, FPGT, FRAS1, FUBP3, FZR1, GAK, GALE, GALNT10, GALT, GAPVD1, GBA2, GBF1, GCN1, GDPD1, GDPGP1, GEMIN2, GEMIN5, GEN1, GET1, GET4, GFER, GFM1, GFM2, GFUS, GID4, GID8, GINS1, GINS2, GLE1, GLMN, GLOD4, GLRX3, GLUL, GLYCTK, GLYR1, GM2A, GMDS, GMPS, GNL2, GNL3, GNPAT, GNPTAB, GNPTG, GOLGA1, GOLGA2, GOLGA3, GOLGA4, GOLPH3, GORASP2, GPATCH1, GPATCH3, GPC4, GPCPD1, GPHN, GPN2, GPR137B, GPR155, GPR180, GPS1, GPSM1, GPX7, GSAP, GTF2B, GTF2E2, GTF3C1, GTPBP4, GYG1, GYS2, HADHB, HAGH, HAUS1, HAUS6, HBP1, HBS1L, HCFC2, HDAC8, HDHD5, HEATR1, HEATR3, HEATR5B, HEATR6, HELLS, HELQ, HENMT1, HERC1, HERC2, HFM1, HGS, HID1, HIRA, HLCS, HM13, HMBS, HMG20A, HNRNPU, HPDL, HPS3, HS2ST1, HSCB, HSD17B12, HSPBAP1, HSPD1, HSPG2, HTT, HYI, HYKK, IARS1, ICMT, IDUA, IFT27, IFT52, IFT57, IFT74, IFT80, IK, ILF2, IMMP1L, IMP4, ING1, ING3, INPP5A, INPP5E, INPP5F, INSC, INTS1, INTS10, INTS13, INTS4, INTS7, INTS8, INTU, IPO7, IPPK, IQCB1, IQUB, IRAK1BP1, ISCU, ISY1, ITFG2, IVNS1ABP, JMJD6, JOSD1, KANSL2, KARS1, KAT14, KAT5, KAT7, KATNAL2, KATNIP, KAZN, KDELR2, KDM1B, KDM3B, KIAA0513, KIAA1143, KIAA2013, KIF11, KIF14, KIF15, KIF20A, KIF23, KIF3A, KIF3B, KIF4A, KIF6, KIFAP3, KIN, KLHDC8B, KLHL28, KMT5A, KNTC1, KRR1, KRT20, KYNU, L3MBTL1, LAMC1, LARGE1, LARGE2, LARP6, LARP7, LARS1, LARS2, LBR, LDAH, LEFTY2, LEKR1, LIG4, LIN54, LIN9, LIPT1, LMBRD2, LNPK, LPCAT3, LRP2BP, LRPPRC, LRRC45, LRRC56, LRRC57, LRRC9, LRRCC1, LTN1, LTV1, LYST, MAD1L1, MADD, MAEA, MAF1, MAK16, MAN1B1, MANF, MAP3K4, MAPDA, MAPK15, MAPKAP1, MARCHF5, MARS2, MBIP, MBTPS1, MBTPS2, MCAT, MCC, MCM3AP, MCM4, MCM5, MCMBP, MCRS1, MDH1B, MECR, MED14, MED17, MED18, MED21, MED7, MED8, METAP1, METAP1D, METTL14, METTL15, METTL3, METTL5, METTL6, METTL8, METTL9, MEX3B, MFAP1, MFSD1, MGAT2, MGAT4C, MGLL, MIER1, MIIP, MINDY2, MINDY3, MKRN1, MKS1, MLH1, MLXIPL, MMAA, MMADHC, MMS19, MND1, MNS1, MOCS1, MOCS2, MORF4L1, MPHOSPH10, MPND, MPPE1, MRGBP, MRPL13, MRPL14, MRPL15, MRPL17, MRPL19, MRPL2, MRPL24, MRPL38, MRPL45, MRPL47, MRPL54, MRPS10, MRPS22, MRPS27, MRPS9, MRTO4, MSTO1, MTIF2, MTO1, MTOR, MTPAP, MTRR, MYBBP1A, MYO5A, MYO7A, NAA10, NAA16, NAA25, NAB1, NADK, NAMPT, NANP, NAPG, NAPRT, NARS2, NAT10, NBAS, NBEAL1, NCAPD2, NCAPD3, NCAPG, NCAPH, NCBP1, NCBP2, NCK2, NCKAP1, NCKIPSD, NCOA5, NCSTN, NDC80, NDOR1, NDUFAF1, NDUFAF6, NEDD1, NEK1, NEK11, NEK2, NEK7, NEK9, NELFB, NELFCD, NEURL1, NEURL2, NF1, NFRKB, NFYB, NGLY1, NHP2, NISCH, NLE1, NLK, NMD3, NOB1, NOC2L, NOC4L, NOCT, NOL10, NOL6, NOL9, NOM1, NOP14, NOP56, NOP58, NOX4, NOXRED1, NPAS3, NPC1, NPHP3, NPRL3, NSDHL, NSUN2, NSUN4, NSUN5, NTHL1, NTMT1, NTN4, NUBP1, NUCLEOLIN, NUDCD1, NUDT1, NUDT13, NUDT21, NUP133, NUP160, NUP188, NUP210, NUP214, NUP43, NUP54, NUP85, NUP88, NUP98, NUS1, NVL, NWD2, NXF1, OAF, OFD1, OGFOD3, OGT, ORC2, ORC4, ORC5, OSBPL11, OSBPL9, OSCP1, OTUD5, OVOL2, OXSM, PABPC4, PAF1, PAFAH1B1, PAIP1, PAK1IP1, PAK4, PAN3, PAQR3, PAQR5, PARD3, PARG, PARP1, PARP16, PARPBP, PASK, PAXBP1, PBK, PBRM1, PCID2, PCNX1, PCSK7, PCTP, PDCD11, PDCD6, PDCD6IP, PDPK1, PDXDC1, PDZD8, PECR, PELO, PES1, PEX13, PEX16, PEX2, PEX26, PEX7, PFDN1, PGAM5, PGAP1, PGAP4, PGGT1B, PHF10, PHF12, PHF2, PHF5A, PHTF2, PIBF1, PIF1, PIGG, PIGN, PIGO, PIGU, PIGZ, PIK3C3, PIK3R4, PIKFYVE, PIN1, PINX1, PIWIL1, PMM2, PMPCA, PMS1, PMS2, PNO1, POC5, POFUT1, POGLUT1, POLB, POLD2, POLE, POLE2, POLG, POLG2, POLH, POLR1A, POLR1E, POLR1F, POLR2B, POLR2D, POLR2F, POLR3B, POLR3E, POLR3H, POMT1, POP1, POP4, POP5, POT1, PPAT, PPCS, PPID, PPIE, PPIH, PPIL2, PPIL4, PPIP5K2, PPM1D, PPM1G, PPM1L, PPP1R14C, PPP1R36, PPP1R42, PPP2R3C, PPP4R1, PPP6C, PRDM14, PRDM2, PREB, PRELID1, PRELID3B, PREPL, PRIM1, PRIM2, PRIMPOL, PRKDC, PRMT3, PRMT8, PRPF18, PRPF19, PRPF3, PRPF38A, PSAT1, PSMB3, PSMD1, PSMD11, PSMD13, PSMD6, PSPH, PTAR1, PTCD3, PTDSS1, PTDSS2, PTGR3, PTK7, PTP4A1, PTPN13, PTS, PUF60, PUM3, PUS1, PUS3, PWP1, PWP2, PWWP2B, PXN, PYM1, QKI, R3HCC1L, RAB10, RAB32, RAB33B, RAB6A, RABEPK, RABGEF1, RABIF, RACGAP1, RAD1, RAD17, RAD18, RAD50, RAD54L, RAD54L2, RAE1, RALA, RALGAPA1, RANBP1, RANBP2, RANBP3, RANGAP1, RAP1GDS1, RASA1, RB1, RBBP5, RBM17, RBM19, RBM22, RBM26, RBM39, RBM45, RBM4B, RBSN, RCC1, RCC2, RCL1, RCN1, RECQL5, REV1, REV3L, REXO1, REXO5, RFC1, RFC2, RFC3, RFC4, RFC5, RGS22, RIC8A, RIF1, RIOK1, RIOK2, RNASEH1, RNF10, RNF121, RNF139, RNF14, RNF144A, RNF17, RNF216, RNF32, RNF41, RNPC3, ROPN1L, ROS1, RPA1, RPA2, RPAP1, RPAP2, RPAP3, RPF1, RPF2, RPGR, RPS6KB1, RPUSD1, RPUSD2, RPUSD4, RRAGA, RREB1, RRP12, RRP15, RRP7A, RRP9, RSKR, RTEL1, RTTN, RUNDC3B, RWDD1, RWDD4, SACM1L, SALL1, SAMM50, SAP130, SARAF, SASS6, SBF1, SCAP, SCFD2, SCYL2, SDAD1, SDCCAG8, SDHB, SDR42E1, SEC13, SEC14L1, SEC22B, SEH1L, SEL1L3, SELENOI, SELENOT, SENP1, SENP8, SERAC1, SERGEF, SET, SETD4, SETDB1, SF3A1, SF3B4, SFSWAP, SGCD, SHPRH, SHQ1, SIK3, SIL1, SIRT3, SIRT7, SKP2, SLBP, SLC10A7, SLC12A1, SLC15A4, SLC17A9, SLC22A15, SLC25A16, SLC25A19, SLC25A20, SLC25A29, SLC25A3, SLC25A32, SLC25A43, SLC25A51, SLC26A11, SLC30A5, SLC30A9, SLC33A1, SLC35A1, SLC35B1, SLC35B2, SLC35B4, SLC35D4, SLC38A10, SLC38A7, SLC38A9, SLC39A11, SLC40A1, SLC45A3, SLC5A7, SLC61A1, SLC66A2, SLC68A1, SLC75A1, SLC7A4, SLC9A8, SLC9B2, SLC9D1, SLU7, SMARCA2, SMARCB1, SMARCC2, SMC3, SMC5, SMC6, SMCHD1, SMG1, SMG6, SMG8, SMNDC1, SMPD2, SMPD4, SNRNP200, SNRNP25, SNRNP40, SNRPD1, SNRPD2, SNRPE, SNU13, SNW1, SNX12, SNX13, SNX17, SNX8, SOX2, SPDYA, SPEF2, SPG11, SPNS3, SPOUT1, SPPL3, SPSB4, SPTLC1, SRBD1, SRD5A1, SREK1, SRM, SRP68, SRPRB, SRSF1, SRSF3, SSU72, ST6GALNAC2, ST6GALNAC3, ST6GALNAC5, STK3, STK36, STK40, STRN, STUB1, STX6, STX8, STXBP4, STYXL1, SUFU, SUGCT, SUMF2, SUPT7L, SUPV3L1, SUZ12, SVOPL, SYCP1, SYF2, SYS1, SYT7, SYVN1, TACC3, TADA1, TADA2B, TADA3, TAF1, TAF10, TAF11, TAF12, TAF13, TAF9, TAMM41, TANGO6, TARBP1, TARDBP, TARS1, TASP1, TBC1D16, TBC1D19, TBC1D20, TBC1D23, TBC1D25, TBC1D31, TBC1D7, TBCD, TBL1X, TBL2, TBL3, TCAIM, TCF25, TCHP, TCTN2, TDRD1, TDRD12, TDRD3, TDRKH, TECPR1, TELO2, TERB1, TEX10, TEX9, TFB1M, TFB2M, TFG, THADA, THNSL1, THOC1, THOC2, THUMPD1, TIMM22, TIMM44, TLK1, TM6SF1, TM9SF3, TMA16, TMEM128, TMEM129, TMEM130, TMEM161B, TMEM164, TMEM168, TMEM177, TMEM18, TMEM209, TMEM223, TMEM237, TMEM259, TMEM33, TMEM53, TMEM62, TMEM65, TMEM67, TMEM87A, TMEM94, TMF1, TMT1A, TNK2, TNKS2, TNNI3K, TNPO3, TOE1, TOGARAM2, TOMM22, TOMM70, TOP1, TOPBP1, TOR1AIP2, TP53I11, TPR, TPX2, TRAIP, TRAP1, TRAPPC10, TRAPPC12, TRAPPC2L, TRAPPC8, TRIM37, TRIM45, TRIP11, TRIP12, TRIP13, TRIT1, TRMT10A, TRMT10C, TRMT11, TRMT44, TRMT5, TRPC4AP, TRPM2, TRPM8, TRRAP, TSC1, TSG101, TSR3, TTC1, TTC17, TTC21B, TTC27, TTC32, TTC6, TTC8, TTLL10, TTLL11, TTLL4, TTLL7, TUBE1, TUBGCP5, TUBGCP6, TULP4, TWNK, TXNL4A, TYMS, U2AF1, UBA5, UBAC2, UBE2J1, UBE2S, UBE3A, UBE3C, UBE4A, UBFD1, UBIAD1, UBLCP1, UBR5, UBTD2, UBTF, UBXN7, UCK2, UCP3, UFL1, UGCG, UGDH, UHMK1, UHRF1, ULK4, UMPS, UNC119, UNC45B, UNG, UPF2, UPRT, UQCRC2, URB2, UROD, USH2A, USO1, USP10, USP14, USP19, USP24, USP3, USP34, USP36, USP47, USP48, UST, UTP14A, UTP15, UTP18, UTP20, UTP23, UTP4, UTP6, UXS1, VAC14, VBP1, VEPH1, VIRMA, VPS13B, VPS13D, VPS18, VPS35, VPS37A, VPS50, VPS51, VPS54, VRK1, VWA3B, VWA8, WAPL, WARS1, WASHC3, WASHC4, WDR12, WDR18, WDR19, WDR20, WDR24, WDR26, WDR3, WDR4, WDR44, WDR47, WDR48, WDR54, WDR6, WDR75, WDR76, WDR77, WDR81, WDR82, WDR83, WRNIP1, WTAP, XPC, XPNPEP3, XPOT, XPR1, XRCC3, XRCC5, XRN2, XXYLT1, XYLB, XYLT1, YIF1B, YIPF3, YIPF6, YME1L1, YRDC, YTHDC2, YY1, ZC3H15, ZDHHC15, ZDHHC16, ZDHHC21, ZDHHC23, ZDHHC6, ZDHHC8, ZER1, ZFR, ZFYVE26, ZFYVE28, ZFYVE9, ZMYND11, ZMYND12, ZNF106, ZNF236, ZNF341, ZNF507, ZNF598, ZNF622, ZNF770, ZPR1, ZRANB1, ZRANB2, ZSWIM8, ZW10, ZYG11B, ZZEF1

Column: Table3.XLSX-Sheet1-Unnamed_15
Caption: Click here for additional data file
Genes (1557): AAAS, AAGAB, AAK1, AAMP, AAR2, AATF, ABCC10, ABCE1, ABCF1, ABCF2, ABCF3, ABHD10, ABHD11, ABT1, ACADSB, ACP1, ACP6, ACTL6A, ACTR1A, ACTR5, ACTR6, ADARB1, ADAT1, ADAT3, ADCK1, ADGRV1, ADPGK, ADSL, AEBP2, AGBL5, AGL, AGPAT2, AGPAT5, AHCTF1, AHI1, AIMP2, AIP, AKAP1, AKAP10, AKAP17A, AKTIP, ALAD, ALAS1, ALDH18A1, ALDH9A1, ALG11, ALG3, ALG5, ALG8, ALOX5, AMDHD1, AMFR, ANAPC1, ANAPC10, ANAPC4, ANAPC7, ANGEL2, ANKLE1, ANKLE2, ANKMY1, ANKMY2, ANKRD13C, ANKRD54, ANKRD6, ANKRD60, ANKS6, ANO10, AP1M1, APPBP2, APRT, ARCN1, AREL1, ARFGAP1, ARFGAP3, ARFIP1, ARHGAP11A, ARHGAP20, ARHGEF39, ARID1A, ARL3, ARL5B, ARL6, ARMC2, ARMC3, ARMC6, AS3MT, ASCC2, ASCC3, ASH2L, ASL, ASPM, ASPSCR1, ASTE1, ATAD2, ATAT1, ATF7IP, ATG12, ATG14, ATG9A, ATM, ATP13A1, ATPAF2, ATR, ATXN3, AURKA, B3GALT1, B4GALT7, BAG1, BAG2, BARD1, BAZ1A, BAZ1B, BAZ2B, BBS2, BBS7, BCAS2, BCL3, BCS1L, BFAR, BIN3, BLM, BLZF1, BMS1, BPNT1, BPNT2, BPTF, BRAF, BRAP, BRF1, BRIX1, BTBD9, BUB1B, BUB3, BUD13, BUD31, BYSL, C1D, C2CD3, C2CD5, CACTIN, CALML4, CAMK4, CANT1, CAPRIN1, CARM1, CASD1, CASP2, CASP6, CASZ1, CATSPER3, CBS, CBX1, CCDC112, CCDC125, CCDC13, CCDC138, CCDC148, CCDC150, CCDC157, CCDC158, CCDC170, CCDC171, CCDC174, CCDC18, CCDC180, CCDC39, CCDC40, CCDC47, CCDC57, CCDC62, CCDC77, CCDC78, CCDC81, CCDC83, CCDC88C, CCDC91, CCDC97, CCHCR1, CCNB1, CCNB2, CCNF, CCNG2, CCT2, CCT6A, CDA, CDAN1, CDC14A, CDC20, CDC42BPB, CDC6, CDC7, CDK1, CDK10, CDK17, CDK20, CDK5RAP2, CDK6, CDK8, CDK9, CDT1, CDYL, CENPI, CENPN, CENPO, CEP120, CEP128, CEP152, CEP192, CEP43, CEP76, CEP78, CEP89, CEP95, CEP97, CERS1, CETN3, CFAP184, CFAP221, CFAP251, CFAP263, CFAP99, CHAF1B, CHCHD4, CHEK1, CHEK2, CHMP7, CHORDC1, CHPF, CHST14, CHTF18, CLASRP, CLCN7, CLHC1, CLNS1A, CLP1, CLPTM1, CLPTM1L, CLSPN, CLXN, CMSS1, CNOT1, CNOT10, CNOT2, CNOT4, CNOT7, CNTLN, COASY, COG1, COG2, COG8, COPB1, COPS6, COQ5, COQ8A, COX10, COX18, CPS1, CPSF2, CPSF3, CPT1A, CRNKL1, CROT, CRYL1, CRYZ, CSDE1, CSNK1A1, CSNK1G3, CSNK2A2, CSTF2, CTNNA1, CTR9, CUEDC2, CWC15, CWF19L1, CWF19L2, CYCS, CYFIP2, DAG1, DAW1, DBR1, DCAF12, DCAF17, DCAF7, DCAKD, DCDC1, DCLRE1C, DCP1A, DCP2, DCPS, DCTD, DCUN1D2, DDB1, DDB2, DDI2, DDX10, DDX20, DDX21, DDX24, DDX28, DDX31, DDX3X, DDX43, DDX47, DDX52, DDX54, DDX55, DENND4A, DENND5B, DENND6B, DEPDC1B, DEPDC5, DERA, DESI1, DGCR2, DGCR8, DHDDS, DHPS, DHX30, DHX33, DHX37, DIMT1, DIS3, DIXDC1, DLST, DMAP1, DNA2, DNAAF10, DNAAF19, DNAH7, DNAI1, DNAI4, DNAI7, DNAJA2, DNAJA3, DNAJB12, DNAJC1, DNAJC10, DNAJC2, DNAJC25, DNAJC27, DNAJC3, DNAJC7, DNAJC8, DNAJC9, DNMT1, DNTTIP1, DOCK7, DOLPP1, DONSON, DPH2, DPH5, DPP3, DPY19L1, DRC12, DRC2, DRC7, DRG2, DROSHA, DSTYK, DTL, DTYMK, DUS3L, DUT, DYRK1B, DZANK1, DZIP1L, EAPP, EBNA1BP2, ECH1, ECPAS, ECT2, ECT2L, EDC3, EDC4, EDEM1, EEA1, EEF1E1, EEIG1, EEPD1, EFCAB5, EFCAB6, EFCAB7, EFHC1, EFHC2, EFTUD2, EGLN1, EHMT1, EI24, EIF2A, EIF2AK1, EIF2B3, EIF2B4, EIF2S2, EIF3B, EIF3G, EIF3H, EIF3I, EIF3K, EIF3L, EIF3M, EIF4E2, EIF4G2, ELAC1, ELAC2, ELAPOR2, ELP3, ELP4, EMC2, EMC8, ENKD1, ENO4, ENTPD5, EPB41L4A, EPHX4, EPN2, EPRS1, ERAL1, ERCC6L, ERCC6L2, ERCC8, ERH, ERLEC1, ERP44, ESCO2, EXD1, EXD3, EXO1, EXO5, EXOC5, EXOSC1, EXOSC10, EXOSC2, EXOSC3, EXT2, EXTL3, EZH2, FAABTP, FAF1, FAM114A2, FAM161A, FAM184A, FAM185A, FAM20B, FAM91A1, FANCA, FANCI, FANCM, FARP1, FASTKD1, FASTKD4, FASTKD5, FBXL6, FBXL7, FBXO16, FBXO28, FBXO38, FBXO41, FBXO9, FBXW10B, FBXW2, FCHSD2, FDPS, FDX1, FER, FGFR1OP2, FH, FIBP, FICD, FKBP6, FLAD1, FMN2, FNTB, FOCAD, FOLR1, FOXN4, FOXRED2, FRAS1, FRMPD4, FRYL, FZR1, G2E3, G6PC2, GAK, GALE, GALNT11, GALNT7, GALT, GAPVD1, GBF1, GCN1, GCNA, GDPD1, GDPGP1, GEMIN2, GEMIN5, GEN1, GET1, GET3, GET4, GFER, GFM1, GFM2, GFUS, GID4, GID8, GINS1, GINS2, GINS4, GLE1, GLMN, GLOD4, GLRX3, GLUL, GLYCTK, GLYR1, GM2A, GMDS, GMPS, GNL1, GNL2, GNL3, GNPAT, GNPTAB, GNPTG, GOLGA1, GOLGA3, GOLGA4, GOLPH3, GORASP2, GPANK1, GPATCH1, GPATCH3, GPATCH4, GPC2, GPCPD1, GPHN, GPN2, GPR137B, GPR155, GPR180, GPS1, GPS2, GPSM1, GPX7, GRID2IP, GRWD1, GSAP, GTF2B, GTF2E2, GTF2F1, GTF2H4, GTF3C1, GTPBP4, GYS2, H3C15, HACL2, HADHB, HAGH, HAUS1, HAUS3, HAUS6, HBP1, HBS1L, HCFC2, HDAC10, HDAC8, HEATR1, HEATR3, HEATR4, HEATR6, HECTD4, HELLS, HENMT1, HERC1, HERC2, HID1, HLCS, HLTF, HM13, HMBS, HMG20A, HORMAD2, HPD, HPS3, HPS5, HPSE, HS2ST1, HSCB, HSD17B12, HSPA4, HSPBAP1, HSPD1, HTT, IARS1, ICMT, IDH3B, IDUA, IFT27, IFT52, IFT57, IFT74, IFT80, IFT88, ILF2, IMMP1L, ING1, ING3, INPP5A, INPP5E, INPP5F, INSC, INTS1, INTS10, INTS4, INTS7, INTS8, INTU, IPPK, IQCB1, IQUB, IRAK1BP1, ISCU, ISY1, ITFG2, IVNS1ABP, JMJD6, KANSL2, KAT7, KAT8, KATNAL2, KATNIP, KAZN, KDM1B, KDM2A, KIAA0319L, KIAA0513, KIAA1143, KIF11, KIF14, KIF15, KIF16B, KIF18A, KIF20A, KIF22, KIF23, KIF3A, KIF4A, KIFAP3, KIN, KLF13, KLHL28, KLHL4, KMT5A, KPNA6, KRR1, KYNU, LARP6, LARP7, LARS1, LARS2, LEKR1, LENG8, LIG4, LIN37, LIN54, LIN9, LIPT1, LMBRD2, LPCAT3, LRP2BP, LRPPRC, LRRC27, LRRC45, LRRC46, LRRC56, LRRC57, LRRC7, LRRC9, LRRCC1, LRRIQ3, LTN1, LTV1, LYST, MAD1L1, MADD, MAEA, MAF1, MAK16, MAN1B1, MAN2A1, MAP3K4, MAPDA, MAPK15, MAPK7, MAPKAP1, MARCHF5, MARS2, MBD2, MBIP, MBTPS1, MBTPS2, MCAT, MCC, MCM3AP, MCM5, MCM7, MCMBP, MCRS1, MDH1B, MDN1, MECR, MED14, MED17, MED18, MED21, MED7, MED8, MEPCE, METAP1, METAP1D, METTL14, METTL15, METTL3, METTL5, METTL6, METTL8, METTL9, MFAP1, MFSD1, MGAT1, MGAT2, MGAT4C, MGLL, MIER1, MIIP, MKRN1, MKS1, MLH1, MLXIPL, MMAA, MMADHC, MND1, MNS1, MOCS1, MOCS2, MORF4L1, MORN1, MPHOSPH10, MPND, MPPE1, MRGBP, MRPL13, MRPL14, MRPL15, MRPL19, MRPL2, MRPL24, MRPL38, MRPL45, MRPL47, MRPL54, MRPS16, MRPS22, MRPS27, MRPS9, MRTO4, MSTO1, MTIF2, MTO1, MTOR, MTPAP, MTRR, MTTP, MUS81, MYBBP1A, MYLIP, MYO18B, MYO19, MYO7B, MYO9B, NAA25, NAB1, NADK, NAE1, NAGS, NAMPT, NANP, NAPG, NARS2, NAT10, NBEAL1, NCAPD2, NCAPD3, NCAPG, NCAPG2, NCAPH, NCAPH2, NCBP1, NCBP2, NCK2, NCKAP1, NCKIPSD, NCOA5, NCSTN, NDC80, NDOR1, NDUFAF1, NDUFAF6, NEDD1, NEK1, NEK11, NEK2, NEK7, NEK9, NELFB, NELFCD, NEURL2, NF1, NFRKB, NFYB, NGLY1, NICN1, NID1, NISCH, NLK, NMD3, NME8, NMT2, NOB1, NOC2L, NOC4L, NOL10, NOL6, NOL9, NOM1, NOP14, NOP2, NOP56, NOP58, NOX4, NPAS3, NPC1, NPRL3, NR2C2, NRF1, NSDHL, NSUN2, NSUN4, NSUN5, NTHL1, NTMT1, NTN4, NUBP1, NUCLEOLIN, NUDCD1, NUDT1, NUDT13, NUDT21, NUDT9, NUP133, NUP160, NUP188, NUP214, NUP43, NUP54, NUP85, NUP88, NUP98, NUS1, NVL, NXF1, OAF, ODAD3, OFD1, OGFOD1, OGFOD3, OGT, OLA1, ORC2, ORC4, ORC5, OSBPL2, OSBPL9, OSCP1, OVOL1, OXSM, PABPC1L, PAF1, PAIP1, PAK1IP1, PAK4, PAN3, PAQR3, PAQR5, PARG, PARP1, PARP16, PARPBP, PASK, PBK, PBRM1, PC, PCID2, PCSK7, PDCD11, PDPK1, PDXDC1, PDZD8, PECR, PELO, PEX13, PEX16, PEX2, PEX26, PEX7, PFAS, PFDN1, PGAM5, PGAP4, PGGT1B, PHETA2, PHF10, PHF12, PHF5A, PHTF2, PI4K2B, PIBF1, PIF1, PIGG, PIGN, PIGU, PIK3C3, PIK3R4, PIKFYVE, PIN1, PINX1, PITPNM3, PKMYT1, PLAA, PLRG1, PMM2, PMPCA, PMS1, PMS2, PNO1, POC5, POFUT1, POFUT3, POGLUT1, POLA1, POLA2, POLB, POLD2, POLE, POLE2, POLG, POLG2, POLH, POLR1A, POLR1E, POLR1F, POLR2B, POLR2D, POLR2F, POLR3B, POLR3C, POLR3E, POLR3H, POMT1, POP1, POP4, POP5, PORCN, POT1, PPAT, PPEF1, PPFIBP1, PPID, PPIE, PPIH, PPIL2, PPIL4, PPM1D, PPM1F, PPM1G, PPM1L, PPP1R14B, PPP1R42, PPP2CB, PPP2R3C, PPP6C, PRDM10, PRDM14, PRDM2, PREPL, PRIM1, PRIM2, PRKDC, PRMT3, PRMT8, PRP4K, PRPF18, PRPF19, PRPF3, PRPF38A, PSAT1, PSMB3, PSMC2, PSMD1, PSMD11, PSMD13, PSMD6, PSMD8, PSPH, PTAR1, PTCD3, PTDSS1, PTDSS2, PTGR3, PTP4A1, PTPN20, PTS, PUF60, PUM2, PUS1, PUS3, PWP1, PWP2, PWWP2B, QKI, QRICH2, QTRT1, RAB19, RAB32, RAB6A, RABEPK, RABGEF1, RABL2B, RAC2, RACGAP1, RAD1, RAD17, RAD18, RAD50, RAD51, RAD54L, RAD54L2, RAD9A, RAE1, RALA, RALGAPA2, RANBP1, RANBP2, RANBP3, RANBP9, RANGAP1, RAP1GDS1, RASA1, RB1, RBBP4, RBBP5, RBM17, RBM19, RBM22, RBM26, RBM39, RBM45, RBM4B, RCBTB1, RCC1, RCC2, RCL1, RCN1, RECQL5, RERE, REV1, REV3L, REXO1, REXO5, RFC1, RFC2, RFC3, RFC4, RFC5, RFWD3, RGS22, RGSL1, RIC8A, RIF1, RIOK1, RIOK2, RNASEH1, RNASEH2A, RNF10, RNF121, RNF139, RNF14, RNF144A, RNF17, RNF216, RNF32, RNPC3, ROS1, RPA1, RPA2, RPAP1, RPAP2, RPAP3, RPF1, RPF2, RPGR, RPS6KA2, RPS6KL1, RPUSD1, RPUSD2, RPUSD4, RRAGA, RREB1, RRP15, RRP7A, RTEL1, RTF1, RTKN2, RTTN, RUNDC3B, RWDD1, RWDD4, SAC3D1, SACM1L, SAMM50, SAP130, SART1, SASS6, SBF2, SBNO2, SCAP, SCFD2, SCIN, SCO1, SCYL2, SDAD1, SDCCAG8, SDHB, SDR42E1, SEC13, SEC14L1, SEC22B, SEC23IP, SEH1L, SELENON, SELENOT, SENP1, SENP8, SERAC1, SET, SETD1A, SETD4, SETDB1, SF3B2, SF3B4, SFI1, SFSWAP, SFXN3, SGCD, SHPRH, SHQ1, SIK3, SIL1, SIRT3, SIRT7, SKA1, SKP2, SLC10A7, SLC12A1, SLC17A9, SLC25A16, SLC25A19, SLC25A20, SLC25A29, SLC25A3, SLC25A32, SLC25A34, SLC25A43, SLC25A51, SLC26A11, SLC30A5, SLC30A9, SLC33A1, SLC34A2, SLC35A1, SLC35B1, SLC35B2, SLC35B4, SLC35D4, SLC35F2, SLC37A1, SLC38A10, SLC38A7, SLC38A9, SLC39A11, SLC40A1, SLC45A3, SLC5A7, SLC61A1, SLC66A2, SLC67A1, SLC75A1, SLC7A4, SLC9A8, SLC9B2, SLC9D1, SLK, SLU7, SMARCA2, SMARCB1, SMARCC1, SMC3, SMC5, SMC6, SMCHD1, SMG1, SMG6, SMG8, SMG9, SMNDC1, SMPD2, SMPD4, SMURF1, SNRNP200, SNRNP25, SNRNP40, SNRNP70, SNRPD2, SNRPE, SNU13, SNW1, SNX12, SNX13, SNX17, SNX29, SNX5, SNX8, SOX3, SPAG17, SPAG7, SPDYA, SPG11, SPIDR, SPMAP2L, SPNS3, SPPL3, SPSB4, SPTLC1, SRBD1, SRD5A1, SREK1, SRM, SRP68, SRPRB, SRRM3, SRRT, SRSF1, SRSF3, SRSF4, SSB, SSU72, ST6GALNAC2, ST6GALNAC5, STARD10, STIM1, STK36, STK40, STRN, STUB1, STX5, STX6, STX8, STXBP4, STYXL1, SUFU, SUMF2, SUPT7L, SUPV3L1, SUZ12, SVOPL, SWI5, SYCP1, SYF2, SYNJ2, SYS1, SYT7, SYVN1, TACC3, TADA1, TADA2B, TADA3, TAF10, TAF11, TAF12, TAF13, TAF6, TAF9, TAMM41, TANC1, TANGO6, TARBP1, TARDBP, TARS1, TASP1, TBC1D16, TBC1D19, TBC1D20, TBC1D23, TBC1D25, TBC1D7, TBCD, TBL2, TBL3, TCAIM, TCF25, TCHP, TDRD1, TDRD12, TDRD3, TDRKH, TECPR1, TELO2, TEX10, TEX9, TFB1M, TFB2M, TFG, THADA, THNSL1, THOC1, THUMPD1, TIMCC, TIMM22, TIMM44, TIMM50, TIMM8B, TK2, TLK1, TM6SF1, TM9SF3, TMA16, TMEM115, TMEM128, TMEM129, TMEM130, TMEM161B, TMEM164, TMEM168, TMEM177, TMEM18, TMEM209, TMEM223, TMEM237, TMEM259, TMEM33, TMEM53, TMEM62, TMEM65, TMEM67, TMF1, TMT1A, TMX4, TNK1, TNKS, TNNI3K, TNPO1, TNPO3, TOE1, TOMM22, TOP1, TOPBP1, TP53I11, TPBG, TPR, TPX2, TRAIP, TRAK1, TRAM1, TRAP1, TRAPPC10, TRAPPC12, TRAPPC2L, TRAPPC8, TRIM37, TRIM45, TRIP11, TRIP12, TRIP13, TRIT1, TRMT1, TRMT10A, TRMT10C, TRMT11, TRMT44, TRMT5, TRPC4AP, TRRAP, TSC1, TSG101, TSR3, TTC1, TTC12, TTC17, TTC21B, TTC23L, TTC27, TTC32, TTC5, TTC6, TTC8, TTI1, TTLL11, TTLL2, TTLL4, TTLL5, TTLL7, TUBE1, TUBGCP5, TUBGCP6, TULP4, TXNL4A, TYMS, TYW1, U2AF2, UBA5, UBAC2, UBE2J1, UBE2S, UBE3A, UBE4A, UBE4B, UBFD1, UBIAD1, UBLCP1, UBR5, UBTD2, UBXN11, UBXN7, UCK2, UCP2, UFL1, UGCG, UGDH, UHRF2, ULK4, UMPS, UNC119B, UNC45B, UNG, UPF2, UPRT, UQCRC2, URB2, USH2A, USP10, USP14, USP15, USP24, USP3, USP39, USP4, USP47, USP48, UST, UTP15, UTP18, UTP20, UTP23, UXS1, VAC14, VANGL2, VBP1, VEPH1, VPS13B, VPS13D, VPS18, VPS35, VPS37A, VPS51, VPS54, VRK1, VWA3B, VWA8, WARS1, WDR12, WDR18, WDR19, WDR24, WDR26, WDR3, WDR4, WDR44, WDR47, WDR48, WDR54, WDR6, WDR74, WDR75, WDR76, WDR77, WDR81, WDR83, WEE1, WRAP53, WRNIP1, WTAP, XPC, XPNPEP3, XPO1, XPOT, XPR1, XRCC3, XRCC5, XRN2, XXYLT1, XYLB, YARS2, YIPF3, YIPF6, YME1L1, YRDC, YTHDC2, YY1, ZC3H15, ZDHHC16, ZDHHC21, ZDHHC23, ZDHHC6, ZER1, ZFR, ZFYVE26, ZFYVE28, ZFYVE9, ZMYND11, ZMYND12, ZNF106, ZNF341, ZNF407, ZNF473, ZNF474, ZNF598, ZNF622, ZNHIT2, ZRANB1, ZRANB2, ZSWIM2, ZSWIM8, ZUP1, ZW10, ZWILCH, ZYG11B, ZZEF1
